Paper: PMC3882096
Gene lists read by software from the paper's tables and supplementary files (Rummagene). Names were converted to human gene symbols, whatever the organism studied; row order is not kept.

Column: 1476-069X-12-101.nxml--Gene
Caption: SNP reached the Bonferroni corrected significance level (α = 1.66 × 10-7), SNPs rs7297210, rs6**4**  Top 30 strongest SNPs interacting with occupational exposure to affect FEV 1 /FVCLOC284395AEBP2ROR1CTDSPLADARB2SMOC2FNDC1LOC100128714CABIN1ANK3UBE2L6SH3GL2
Genes (10): AEBP2, SMOC2, CTDSPL, SH3GL2, UBE2L6, ROR1, ADARB2, ANK3, CABIN1, FNDC1
